Source: Rummagene, which extracts columns of genes from supplementary tables. Genes are given as human symbols even where the study used another organism, and not in the table's order.

Genes (7): FBL, NPM1, FANCI, DHX33, EXOSC10, SNAI1, SOD2
Column: fmolb-12-1650908.nxml-TABLE_1-Substrate

Paper: PMC12404947
